Paper: PMC12090193
Source: Rummagene, which extracts columns of genes from supplementary tables. Genes are given as human symbols even where the study used another organism, and not in the table's order.

Column: RA-015-D5RA02267C.nxml-Table_1-Comp; RA-015-D5RA02267C.nxml-Table_4-Comp; RA-015-D5RA02267C-s001.pdf-0-Comp
Genes (9): KRT1, C2, KRT5, C4A, KRT4, C3, KRT3, C6, C5

Column: RA-015-D5RA02267C.nxml-Table_2-Comp
Genes (6): C4A, C5, KRT1, C3, C2, C6
